Paper: PMC7729615
Source: Rummagene, which extracts columns of genes from supplementary tables. Genes are given as human symbols even where the study used another organism, and not in the table's order.

Column: ijms-21-08974.nxml--Mutated_Gene
Caption: the mutation or deletion of autophagy-related genes. Autophagy-related neurodegenerative diseases are abundant and diverse (**Table 2**)  Autophagy-related neurodegenerative diseaseParkin, PINK1Wdr45HTTOPTN1ZFYVE26RAB7ASQSTM1APP
Genes (5): RAB7A, HTT, ZFYVE26, APP, SQSTM1
